Source: Rummagene, which extracts columns of genes from supplementary tables. Genes are given as human symbols even where the study used another organism, and not in the table's order.

Genes (12): ACACA, ACLY, ACSS2, ELOVL1, FADS2, FASN, GAPDH, IGF2BP2, METTL14, SCD, SREBF1, TGFB2
Column: 41388_2024_3092_MOESM1_ESM.docx-1-Primer

Paper: PMC11281907
